Gene lists read by software from the paper's tables and supplementary files (Rummagene). Names were converted to human gene symbols, whatever the organism studied; row order is not kept.

Genes (7): COX5B, DDIT4, RBM3, RPL19, RPS2, RPS9, SMAP2
Column: 41598_2020_77073_MOESM1_ESM.docx-0-Gene
Caption: all cells in all samples. Cells appear to cluster by major cell type (Fig. **S6**)  Supplementary Information 1

Paper: PMC7688970
